Paper: PMC9705442
Source: Rummagene, which extracts columns of genes from supplementary tables. Genes are given as human symbols even where the study used another organism, and not in the table's order.

Column: 41598_2022_24872_MOESM2_ESM.xlsx-Psoriasis-gene; 41598_2022_24872_MOESM1_ESM.docx-0-gene
Caption: Supplementary Information 2
Genes (9): ANXA6, ELMO1, FBXL18, HLA-B, NOS2, REL, RMI2, TBC1D22B, TRAF3IP2

Column: 41598_2022_24872_MOESM2_ESM.xlsx-UC-gene; 41598_2022_24872_MOESM1_ESM.docx-3-gene
Caption: Supplementary Information 2
Genes (5): FBXL18, IKZF3, OTUD3, SLC29A4, TBC1D22B
